Paper: PMC6432706
Gene lists read by software from the paper's tables and supplementary files (Rummagene). Names were converted to human gene symbols, whatever the organism studied; row order is not kept.

Column: DM2019-7636757.nxml--Gene_1
Caption: shown in Figure 2(b). The corresponding competing genes of the lncRNAs are listed in **Table 1**  The competing genes of lncRNAs in the ceRNA networkMT2AHSPB2RECKPDGFRAHMGA1SALL4
Genes (23): BRCA1, CCNA2, CCNE1, CDC25A, CDKN1A, COL1A2, CPEB3, CXCL12, E2F5, ESR1, EZH2, FAS, GPX2, HMOX1, HSPD1, JPH2, KIF20B, LPAR1, NOTCH3, PIK3CG, SNCG, UBE2C, ZEB2

Column: DM2019-7636757.nxml--Gene_2
Caption: shown in Figure 2(b). The corresponding competing genes of the lncRNAs are listed in **Table 1**  The competing genes of lncRNAs in the ceRNA networkMT2AHSPB2RECKPDGFRAHMGA1SALL4
Genes (23): AXIN2, CAV1, CCND1, CDC25C, CKS2, CXCL12, CYP19A1, DYRK2, ESR1, FGF9, HMGA1, LPAR1, MXI1, NPAS3, NRP2, PROX1, PTGER4, RBL1, RCBTB1, SEMA6A, SLC8A1, THRB, TKT

Column: DM2019-7636757.nxml--Gene_3
Caption: shown in Figure 2(b). The corresponding competing genes of the lncRNAs are listed in **Table 1**  The competing genes of lncRNAs in the ceRNA networkMT2AHSPB2RECKPDGFRAHMGA1SALL4
Genes (16): ATAT1, CHEK1, DYRK2, ESR1, HMGA1, IGF1, IL10, IL6R, ITGB3, MEIS1, MYC, MYOCD, PPARGC1A, RCBTB1, SEMA6A, VEGFA

Column: DM2019-7636757.nxml--Gene_4
Caption: shown in Figure 2(b). The corresponding competing genes of the lncRNAs are listed in **Table 1**  The competing genes of lncRNAs in the ceRNA networkMT2AHSPB2RECKPDGFRAHMGA1SALL4
Genes (15): AXIN2, CASP7, CCND1, CCR7, CHEK1, CKS2, FAS, HAND2, IGF1, LIMK1, RCBTB1, THRB, TNFRSF10B, ZEB1, ZEB2

Column: DM2019-7636757.nxml--Gene_5
Caption: shown in Figure 2(b). The corresponding competing genes of the lncRNAs are listed in **Table 1**  The competing genes of lncRNAs in the ceRNA networkMT2AHSPB2RECKPDGFRAHMGA1SALL4
Genes (15): BMP2, CCNE1, CHEK1, CPEB1, DNMT3B, DPYD, E2F1, EZH2, IL6R, MT2A, PPARGC1A, PTPRO, RAVER2, VDR, ZEB1

Column: DM2019-7636757.nxml--Gene_6
Caption: shown in Figure 2(b). The corresponding competing genes of the lncRNAs are listed in **Table 1**  The competing genes of lncRNAs in the ceRNA networkMT2AHSPB2RECKPDGFRAHMGA1SALL4
Genes (10): BIRC5, CCND1, CDKN1A, ESR1, EZH2, HMGA1, IARS1, IL6R, MITF, VDR

Column: DM2019-7636757.nxml--Gene_7
Caption: shown in Figure 2(b). The corresponding competing genes of the lncRNAs are listed in **Table 1**  The competing genes of lncRNAs in the ceRNA networkMT2AHSPB2RECKPDGFRAHMGA1SALL4
Genes (11): BCL2L11, CDK4, CDKN1A, CHEK1, CPEB1, CSF1, LPAR1, MYC, SOX5, TRIB3, VEGFA

Column: DM2019-7636757.nxml--Gene_8
Caption: shown in Figure 2(b). The corresponding competing genes of the lncRNAs are listed in **Table 1**  The competing genes of lncRNAs in the ceRNA networkMT2AHSPB2RECKPDGFRAHMGA1SALL4
Genes (10): AURKB, BIRC5, CCNE1, CDC25A, CXCL12, E2F1, FGF7, MEOX2, NPAS3, TNFSF12

Column: DM2019-7636757.nxml--Gene_9
Caption: shown in Figure 2(b). The corresponding competing genes of the lncRNAs are listed in **Table 1**  The competing genes of lncRNAs in the ceRNA networkMT2AHSPB2RECKPDGFRAHMGA1SALL4
Genes (8): BCL2, BRCA1, CDC25A, CDC6, FAS, NPAS3, TP53INP1, ZEB1

Column: DM2019-7636757.nxml--Gene_10
Caption: shown in Figure 2(b). The corresponding competing genes of the lncRNAs are listed in **Table 1**  The competing genes of lncRNAs in the ceRNA networkMT2AHSPB2RECKPDGFRAHMGA1SALL4
Genes (6): HMGA1, HSPB2, MT2A, PDGFRA, RECK, SALL4

Column: 7636757.f3.xlsx-Sheet1-gene
Caption: Doc S2: ceRNA crosstalk identified in the COAD database  Click here for additional data file
Genes (97): AKT3, ATAT1, AURKB, AXIN2, BCL2, BCL2L11, BIRC5, BMP2, BRCA1, CASP7, CAV1, CCNA2, CCND1, CCNE1, CCR7, CDC25A, CDC25C, CDC6, CDK4, CDKN1A, CHEK1, CKS2, COL1A2, CPEB1, CPEB3, CROT, CSF1, CXCL12, CYP19A1, DNMT3B, DPYD, DYRK2, E2F1, E2F5, EPAS1, ESR1, EZH2, FAS, FGF7, FGF9, FGFR1, GPX2, HAND2, HMGA1, HMOX1, HSPB2, HSPD1, IARS1, IGF1, IL10, IL6R, ITGB3, JPH2, KAT2B, KIF20B, KIT, LIMK1, LPAR1, MEIS1, MEOX2, MITF, MT2A, MXD1, MXI1, MYC, MYOCD, NOTCH3, NPAS3, NRP2, PDGFRA, PHLPP2, PIK3CG, PPARGC1A, PRKG1, PROX1, PTGER4, PTPRO, RAVER2, RBL1, RCBTB1, RECK, SALL4, SEMA6A, SLC8A1, SNCG, SOX5, THRB, TKT, TNFRSF10B, TNFSF12, TP53INP1, TRIB3, UBE2C, VDR, VEGFA, ZEB1, ZEB2
